Paper: PMC8381363
Gene lists read by software from the paper's tables and supplementary files (Rummagene). Names were converted to human gene symbols, whatever the organism studied; row order is not kept.

Column: Data_Sheet_1.xlsx-Table_S2-Unnamed_7
Caption: by comparison with GO (235 proteins), COG (182 proteins), and KEGG (373 proteins) databases (**Supplementary Table 8**)  Annotation of proteins compared with Gene Ontology, Clusters of Orthologous Groups, and Kyoto Encyclopedia of Genes and Genomes databases  Click here for additional data file
Genes (94): SPATA31H1 SLC25A51 ZMYM1 OR2AE1 KLHL28 KLHL31 TRPS1 ZIC4 ZBED11 SPATA31A3 JRKL KLHL15 ZBED1 PNMA3 TRIM61 JRK TIGD6 OR2Z1 ZMYM6 OR52H1 YTHDF3 CCDC187 ZBED5 KBTBD6 ZNF804A C6orf132 OR5T3 PCDHB16 AGTR2 NLGN1 PHF3 ADAM29 TIGD4 TIGD1 KBTBD8 HIPK1 ZBED8 EPM2AIP1 PELI1 KIAA1586 TIGD2 ABHD13 SPATA31D1 ENC1 OR10G7 MBOAT4 MKI67 MUC16 NACA POM121L2 THAP12 OR5W2 POGK GPR75 KLHL14 KEAP1 NOL8 KLHL26 KLHL25 SPATA31E1 USP17L2 ZBTB47 UBC MTCL1 MT-ND5 MT-ND4 PNMA5 KBTBD3 SMYD4 UBB OR1F1 CCIN GBA3 HJV TNS3 THAP9 CNNM2 GPR22 OR1L8 MAP2 LIPT1 INO80D ANKUB1 TIGD3 MT-CO1 SOX7 PNMA2 ADAM20 KLHL23 KBTBD7 SCAND3 SORBS1 GALNT4 ARHGEF4
